Paper: PMC11324689
Gene lists read by software from the paper's tables and supplementary files (Rummagene). Names were converted to human gene symbols, whatever the organism studied; row order is not kept.

Column: 204_2024_Article_3781.nxml-Table_1-Gene_Symbol
Genes (8): HSPA5 VEGFA FLT1 PGF TUBA1A DDIT3 ATF4 ACTB
